Source: Rummagene, which extracts columns of genes from supplementary tables. Genes are given as human symbols even where the study used another organism, and not in the table's order.

Genes (31): BHLHE40, CHD1, CHD2, CTCF, E2F4, ELF1, EP300, ETS1, GATA1, IRF4, JUND, KAT2A, MAFK, MAX, MAZ, MEF2A, MXI1, MYC, NELFE, NRF1, PAX5, RAD21, RCOR1, SIN3A, SMC3, TAL1, TBP, TCF12, UBTF, USF1, USF2
Column: 41586_2014_BFnature13985_MOESM105_ESM.xlsx-TF_peak_numbers-TF
Caption: Supplementary DataThis file contains Supplementary Table 3 (XLSX 48 kb)

Genes (32): BHLHE40, CHD1, CHD2, CTCF, E2F4, ELF1, EP300, ETS1, GATA1, IRF4, JUND, KAT2A, MAFK, MAX, MAZ, MEF2A, MXI1, MYC, NANOG, NELFE, PAX5, POLR2F, POU5F1, RAD21, RCOR1, SIN3A, SMC3, TAL1, TBP, TCF12, UBTF, USF2
Column: 41586_2014_BFnature13985_MOESM104_ESM.xlsx-Mouse_ChIP-seq-TF
Caption: Supplementary DataThis file contains Supplementary Table 2 (XLSX 35 kb)

Genes (34): BHLHE40, CHD1, CHD2, CTCF, E2F4, ELF1, EP300, ETS1, GATA1, IRF4, JUND, KAT2A, MAFK, MAX, MAZ, MEF2A, MXI1, MYC, NANOG, NELFE, NRF1, PAX5, POLR2A, POU5F1, RAD21, RCOR1, SIN3A, SMC3, TAL1, TBP, TCF12, UBTF, USF1, USF2
Column: 41586_2014_BFnature13985_MOESM104_ESM.xlsx-Human_ChIP-seq-TF
Caption: Supplementary DataThis file contains Supplementary Table 2 (XLSX 35 kb)

Genes (32): BHLHE40, CHD1, CHD2, CTCF, E2F4, ELF1, EP300, ETS1, GATA1, IRF4, JUND, KAT2A, MAFK, MAX, MAZ, MEF2A, MXI1, MYC, NELFE, NRF1, PAX5, POLR2A, RAD21, RCOR1, SIN3A, SMC3, TAL1, TBP, TCF12, UBTF, USF1, USF2
Column: 41586_2014_BFnature13985_MOESM106_ESM.xlsx-TF_expression_level-TF
Caption: Supplementary DataThis file contains Supplementary Table 4 (XLSX 95 kb)

Paper: PMC4343047
